Paper: PMC6477797
Gene lists read by software from the paper's tables and supplementary files (Rummagene). Names were converted to human gene symbols, whatever the organism studied; row order is not kept.

Column: 41375_2018_260_MOESM15_ESM.xlsx-Synteny-human_gene
Caption: whereby only mutated Traf3 is expressed on chromosome 12 are shown in Supplement Table **9**  table S9
Genes (124): EP300, SMAD2, DNM2, TSHR, NFKBIE, PDGFRB, AFDN, ERCC3, UBR5, TGFBR2, APOBEC3B, EXT1, SMAD4, CDX2, PPP2R1A, PIM1, EIF3E, MSH6, BAP1, ARID2, POU5F1, COL2A1, HOXC13, AKT1, LIFR, RAC1, RSPO2, NPM1, SS18, STAT6, PML, MSH2, MYO5A, TCL1A, SMARCD1, MYH9, WIF1, PMS2, BMPR1A, MDM2, SMAD3, MLH1, KIF5B, ERBB3, STRN, FBXO11, HMGA2, ARID1B, DDIT3, DDX10, NAB2, CTNNB1, RHOA, MYC, TFEB, CCND3, DICER1, APC, PTPRB, PAFAH1B2, HSP90AB1, TSC2, FLI1, FANCE, LRIG3, SDHD, FOXL2, GOLGA5, HLA-A, RAD21, MAP2K1, CDK4, BRCA2, ZNF521, SH3GL1, NCOA4, ARHGAP26, CBL, DAXX, PBRM1, RECQL4, TRRAP, KCNJ5, CUX1, SETD2, BTG1, DDX6, HSP90AA1, CD74, NDRG1, MAML2, TRAF7, MLLT1, KEAP1, HOXC11, ATM, TRIP11, CEP43, PDGFB, HMGA1, TRAF3, TCF12, MALT1, ALK, BIRC3, FLT3, MRTFA, EPAS1, SMARCA4, MYD88, BRD4, ZBTB16, QKI, EML4, ARHGEF12, CARD11, PCSK7, AXIN1, EZR, POU2AF1, IL7R, CACNA1D, BCL11B, NCKIPSD
